Paper: PMC12871538
Source: Rummagene, which extracts columns of genes from supplementary tables. Genes are given as human symbols even where the study used another organism, and not in the table's order.

Column: DataSheet2.csv--gene_name
Genes (213): ADIRF, AGR2, AK1, ANXA1, ANXA3, ANXA5, AP1M2, APLP2, APP, ARHGAP29, ARMCX3, ASAH1, ATP1B1, BCAM, BEX2, BEX3, BEX4, BHLHE41, BRI3, C16orf89, C19orf33, CADM1, CALD1, CALR, CAMK2N1, CANX, CAV1, CAV2, CCND1, CD151, CD24, CD59, CD63, CD81, CD9, CDH1, CKB, CLDN1, CLDN3, CLDN4, CLDN7, CLIC3, CLTA, CLU, CNN3, COL14A1, COL8A1, CPE, CPQ, CST6, CTNNAL1, CTSB, CTTN, CXADR, CXCL14, CYBRD1, CYSTM1, DAPK2, DAPL1, DHRS3, DIO2, DMKN, DSP, DSTN, DUOX2, DUSP6, ECRG4, ELF3, EPCAM, FKBP2, FN1, FOXE1, FUCA1, GCSH, GNAS, GPRC5A, GPX3, GSN, GSTP1, HACD3, HEBP1, HOPX, HSBP1, HSD17B6, HSP90B1, HSPA5, ID1, ID4, IGFBP5, IGSF1, IYD, JUND, KCNJ16, KDELR1, KIAA1217, KRT18, KRT19, KRT7, KRT8, LAPTM4A, LCN12, LGALS3, LMO3, LMO7, LPCAT2, MAL2, MAOA, MBIP, MDK, MET, MGAT4C, MGST1, MGST3, MPZL2, MRPS6, MT-ND4L, MT1E, MT1F, MT1G, MTCH1, MUC1, MUC15, MXRA7, MYL9, NDUFB2, NDUFC1, NDUFC2, NFIA, NKX2-1, NPC2, NPNT, NTRK2, NUPR1, OCLN, PAX8, PBX1, PCBD1, PCP4, PCYOX1, PDE5A, PDE8B, PDIA6, PDLIM1, PDLIM4, PEBP1, PERP, PFN2, PGRMC1, PLOD2, PLPP3, PLS3, PPIC, PPP1R14C, PRDX1, PRDX5, PROS1, PRSS23, RAB13, RAB25, RAB34, RBM47, RBPMS, RRBP1, S100A1, S100A13, S100A14, S100A6, SAT1, SCX, SDC2, SDC4, SELENBP1, SELENOM, SERPINA1, SFTPB, SLC25A29, SLC26A4, SLC26A7, SLC34A2, SLC5A3, SLPI, SORBS2, SORD, SOX4, SPINT2, SRRM2, STXBP6, SVIL, TACSTD2, TBX3, TCEAL9, TCIM, TFF3, TG, TIMP1, TJP1, TM4SF1, TMEM238, TMEM59, TMEM98, TNFRSF12A, TPD52L1, TPO, TSC22D1, TSHR, TSPAN1, TSTD1, TXNL1, UACA, VEGFA, WFDC2, YWHAE, ZNF486

Column: DataSheet3.csv--Gene_ID
Genes (211): ADIRF, AGR2, AK1, ANXA1, ANXA3, ANXA5, AP1M2, APLP2, APP, ARHGAP29, ARMCX3, ASAH1, ATP1B1, BCAM, BEX2, BEX3, BEX4, BHLHE41, BRI3, C16orf89, C19orf33, CADM1, CALD1, CALR, CAMK2N1, CANX, CAV1, CAV2, CCND1, CD151, CD24, CD59, CD63, CD81, CD9, CDH1, CKB, CLDN1, CLDN3, CLDN4, CLDN7, CLIC3, CLTA, CLU, CNN3, COL14A1, COL8A1, CPE, CPQ, CST6, CTNNAL1, CTSB, CTTN, CXADR, CXCL14, CYBRD1, CYSTM1, DAPK2, DAPL1, DHRS3, DIO2, DMKN, DSP, DSTN, DUOX2, DUSP6, ECRG4, ELF3, EPCAM, FKBP2, FN1, FOXE1, FUCA1, GCSH, GNAS, GPRC5A, GPX3, GSN, GSTP1, HACD3, HEBP1, HOPX, HSBP1, HSD17B6, HSP90B1, HSPA5, ID1, ID4, IGFBP5, IGSF1, IYD, KCNJ16, KDELR1, KIAA1217, KRT18, KRT19, KRT7, KRT8, LAPTM4A, LCN12, LGALS3, LMO3, LMO7, LPCAT2, MAL2, MAOA, MBIP, MDK, MET, MGAT4C, MGST1, MGST3, MPZL2, MRPS6, MT-ND4L, MT1E, MT1F, MT1G, MTCH1, MUC1, MUC15, MXRA7, MYL9, NDUFB2, NDUFC1, NDUFC2, NFIA, NKX2-1, NPC2, NPNT, NTRK2, NUPR1, OCLN, PAX8, PBX1, PCBD1, PCP4, PCYOX1, PDE5A, PDE8B, PDIA6, PDLIM1, PDLIM4, PEBP1, PERP, PFN2, PGRMC1, PLOD2, PLPP3, PLS3, PPIC, PPP1R14C, PRDX1, PRDX5, PROS1, PRSS23, RAB13, RAB25, RAB34, RBM47, RBPMS, RRBP1, S100A1, S100A13, S100A14, S100A6, SAT1, SCX, SDC2, SDC4, SELENBP1, SELENOM, SERPINA1, SFTPB, SLC25A29, SLC26A4, SLC26A7, SLC34A2, SLC5A3, SLPI, SORBS2, SORD, SOX4, SPINT2, STXBP6, SVIL, TACSTD2, TBX3, TCEAL9, TCIM, TFF3, TG, TIMP1, TJP1, TM4SF1, TMEM238, TMEM59, TMEM98, TNFRSF12A, TPD52L1, TPO, TSC22D1, TSHR, TSPAN1, TSTD1, TXNL1, UACA, VEGFA, WFDC2, YWHAE, ZNF486
